Gene lists read by software from the paper's tables and supplementary files (Rummagene). Names were converted to human gene symbols, whatever the organism studied; row order is not kept.

Genes (829): GPC6 NHLRC2 ZNF93 HDX ACTL6A POLE3 BARD1 GUCD1 ULBP1 MTMR3 BATF3 OXTR CTSO TRPC6 NSUN4 ADAM9 BCL2L13 FBXW11 MPHOSPH9 OGFRL1 PNPT1 HARS2 S100A13 UST STX3 KCNE5 JADE1 MRPL22 SLC40A1 FAHD1 USP37 SNAPC1 GABRA5 CCDC117 ZNF667 TIPE1 DMC1 NECAB1 ARFGAP2 ZNF480 CALM2 MMP25 XRCC2 LEPROT DNAJB5 SNX7 SGPL1 HIP1 SELENOI NOXO1 IL25 VPS4B NT5DC1 PRODH IER5 ATP6V0B PTBP3 TMEM115 RCE1 GOLGA6L22 GMPS COQ2 MXRA8 RPS6KA1 GSKIP PTTG1IP OTULIN PTPA DDX49 TMEM203 LAPTM4B SRGAP2 IFRD1 HNRNPK PIK3IP1 PDCD2 GADD45GIP1 MRPL20 IL17RD DNAJC30 DDIAS SNRPB RSPH10B2 TPRG1L MOB3B RHEBL1 NETO2 NAV1 CPD LATS2 ALDH1A3 NFATC2IP ASAH2B MYBL2 CCDC144A RAB15 MYDGF PAFAH2 GEMIN2 CASP6 GGA2 ZNRF3 SMAGP ZNF75A VAMP8 MRM2 NOLC1 IGF2R DHCR24 FBXW2 NEMP1 STOML2 MT1E MYCBP WASL ZNF585A CPT2 GGACT GOLGA5 MGLL TENM1 BCCIP IGF2BP2 IST1 CEP128 ERMP1 RMP64 LMOD3 CDC23 MCM10 EFR3A PTCD1 FMC1-LUC7L2 SLC38A9 TRAK2 FBXO10 CEP85 CCZ1 CLN8 NACC2 PRDM14 MMP15 TTC1 LETM1 PGAM5 NACC1 HMGB3 P2RX4 ALS2 ATP5IF1 PKN2 FGF13 GOLGA6L6 ADAM17 CDC25A YES1 SLC30A2 EVI5 ELOVL4 NUAK2 ZNF664 ASXL2 TIMM21 SNAPC5 CRPPA SPSB1 PIGV FAM53C SDC2 CCDC22 PSMD13 RRM2B SLC68A1 SUMF2 CHST2 CCNT2 HPS6 LFNG ZBTB9 CBLB HMGB1 SLX9 TUBB6 MPP1 RAP1B SPN NDUFA6 EIF3H EML2 UCHL5 HKDC1 CA13 SLC7A4 CEP192 ESCO1 E2F3 KBTBD2 CEP55 ZPR1 ALDH1B1 ARSD INPP5A HNRNPF KNL1 ANKRD40 CPAP ARL6IP4 TMEM185A CCDC126 NEU1 SMIM12 PRMT5 C18orf54 CILK1 NLRP2 HRAS ANO6 PPM1B ARL2BP METTL15 VPS13A IGF2BP3 FKBP1A HAS3 CLIC4 ZNF486 PLA2G2D IQSEC2 ARHGEF4 CYFIP2 IMPDH1 TRIB1 SYTL2 TMBIM1 COBL TMC7 TNFSF9 LHFPL2 NCAN XPOT POPDC1 RNF41 F2RL1 TENT5B MRPL34 NDUFB5 MAGOH HNRNPU LEP DNASE1 PEX10 NDC1 GOLGA7 OCEL1 DMAC2 ATF5 HNRNPUL2 PPM1F FAM124B STOM CNOT6L BCAP29 RAPH1 ZNF682 AUNIP LRIG3 BMI1 BCL2L12 ZHX2 MRPL2 CSRP1 CFTR PPT2 RRP1 E2F7 PANK3 SOCS6 KANK4 SNX24 PSMD12 NSMCE3 C2CD2 NLRP7 GLRX3 IER3IP1 HSPH1 ACOT13 MGAT1 ZBTB44 ZNF652 SART3 PLEKHB2 SLC45A3 ABCC2 HCCS SGO1 NPL ABRACL DESI2 CYP51A1 MAP3K11 SNX11 POTEE IL6ST CHD1 HIBADH EDEM1 WDR12 MIF4GD PDE4A AK2 RFWD3 DRAM1 LIPA CLN3 ASCC3 BLTP3A PDHA1 CERT1 DCPH1 ZC3HAV1 FEM1A GLS2 CCP110 NDUFA13 DFFA UBE2K FTSJ1 NUDT15 HLA-DRB3 RAB11A GTF2H4 C1GALT1 DAZAP2 IL4R DGCR2 ATXN1L IGFBP3 USP9X RBM7 CIB1 SLC4A5 LTBP2 PPHLN1 MYO9A TAX1BP1 SMARCA5 GOLGA4 MT1G PHKA1 TMEM267 FIGNL2 NFKBIE TGIF2 CALM1 EIF2AK4 SLC2A12 SKP2 ARRB1 ATP5F1A ATXN3 CREB1 SMARCD2 CIAO2A HPGD SUV39H1 LILRA6 CSRNP1 RBM22 TRIML2 CAPN13 VPS25 ELOVL6 GABARAPL1 MINPP1 TXLNA PALS1 UBE2Q1 MKNK1 ZNF786 GDE1 F3 SKA1 HLA-E CYP2S1 TSLIG2 TFCP2L1 NCAPD3 FCAR MANBA RIPK2 UBTD1 TDG ABHD17B HNRNPC SMARCA4 VENTX HAPLN1 RBPMS2 RPS27L MRPL57 TMEM223 SSTR2 APOBEC3D DMRTA1 RAB11FIP1 BRCA1 INTS2 DCLK1 MRS2 UBQLN1 GABRB3 ATAD2 CCDC125 LRRC8B ALG13 LIN28B SPRYD3 C6orf47 SRSF10 EARS2 WBP4 ABCF2 CTDSP2 MMACHC ARID3B NR2C1 ATP6AP1 WARS1 ANGPTL4 CGNL1 ALKBH1 FBXO45 TSPYL6 RAB13 SNRK SAPCD2 RAI14 CNOT8 EIF4EBP2 NUDT16L1 PDGFB SLC35E1 REEP3 DOCK11 UBE2G1 FAR2 MGA ZCCHC8 ZNF783 SLC39A1 GPR180 MECOM AKIRIN1 DNASE1L1 AP3M2 CDAN1 USP18 NUP210 TMUB2 CCND1 PSMG3 ALDH2 ZNF273 TXNDC17 MTFP1 RBMS1 RAPGEF5 MOB1A RSPH3 RBM3 RAD9A TRAM2 BEND3 CASP7 PODXL RAB23 XRCC3 PDE7A MYADM TAF1B IGFALS ETV5 ATXN1 POC1A CCBE1 CRLF3 POU5F1B PLXND1 ROCK1 UBE2J2 A4GALT TSEN34 TSR1 CDC50A MBNL3 MRRF ARID1B DRAM2 NMT1 NUP62CL DR1 DBT GAN SDHC LUC7L3 ANKRD26 PLAAT3 GLE1 TMEM219 PDE6A WDR55 MAN1C1 MRPS7 ETS1 RAB28 ACTR8 SMC2 SLC2A14 ASF1B ADAM19 CDC42SE1 CAND2 NGEF P2RX1 VCPIP1 UHMK1 CXADR YRDC ZNF670 LMNB1 CCZ1B INPP5D PRRG1 ZNF845 IDE TRAPPC6B LGI2 EZR EZH1 H4C11 ATP11C CDC40 RMDN1 GALE SHISA5 MAN1B1 TRIM71 B3GALNT2 APTX NIP7 OSGIN2 KAZN PICALM TMEM126B IREB2 GPBP1L1 TJAP1 RASSF1 GLTP DPH2 MIS12 CDX1 SH2D4A ZDHHC9 CARD14 PLPBP MAST2 NANS UBIAD1 CCM2 MAF1 SH3BP4 SPCS3 VTCN1 NSUN7 PAPOLA TDRP LBH THSD8 SNX8 STIL GORASP1 CLDN12 PPP1R12B ALDH6A1 ENPP1 ZNF264 ZNF281 FGD5 TMX1 DDIT4L SNAPC3 PIP4P2 SLC44A1 NBPF20 HEATR3 MBD2 SLMAP ACP6 TMEM156 RBM38 OSBPL3 RAX2 HNRNPA2B1 MICB TENT5A BIRC3 PRPS1 STK24 DOCK9 TMEM135 MRM3 POLR2C PIK3CB GYG2 KLF4 TMEM64 IGF1R CNOT2 KBTBD8 MARCHF2 CA8 CDH2 SLC39A8 RBM47 PSMC3IP MAGOHB DUSP3 ATL3 GTF3C2 LIN28A LSM4 CRB3 CDCA8 SYNCRIP ECI1 NGRN CBFB ATPAF1 CENPT PIMREG PTAR1 BMS1 ZNF197 SLC25A38 HADHB CAAP1 ACO1 EAF1 M6PR RFC5 RRN3 TMEM154 GEMIN5 ERBB3 TPMT SHCBP1 AIFM1 ABCC5 PCDHB9 TCERG1L PRDM1 CACNB2 OSBPL9 RMI1 OSBPL8 CD28 IGDCC3 CTDSPL INPPL1 ACKR3 HYCC2 POLR3G ZNF451 TNFSF14 GAS7 EI24 SDC4 CABLES1 PKIG ZNF277 RPP25 SET SERPINB1 THOC5 PSEN2 ADAMTS1 ZWINT NOL9 LYN GPR107 TRAPPC6A ALG1 SP8 ZNF430 CHAMP1 CORO1C ARL5A MCUR1 LRRN1 BAK1 BMPR2 TAF4B PANK2 GCLM ATG4D ARFGEF2 SERP1 NDUFAF5 ST8SIA6 ZNF320 GRHL1 MGAT4A HENMT1 CHST12 CAPNS1 SUFU NUFIP2 POFUT1 RBM14 EMC3 CENPO AGL DCAF11 PSMD8 MKNK2 PPM1H MAP7 RBBP5 OXNAD1 FRMD8 DTWD2 TSLIG1 SPATS2L SLC16A10 CMSS1 PHLDA1 DCLK3 HAUS2 MAP3K8 FGFR3 COMMD8 FCHO2 LILRB1 API5 SOAT2 MED14 DYRK1A ATP5MC2 STK4 TPD52L2 UQCR10 AP4E1 EXD2 UBE2H MRPS10 AP1B1 ETV3 RYBP HAGH GCNT1 DSG2 C22orf39 SLC39A14 SLC37A1 PRELID3B PIGS POLR2J SUMO3 NOTCH2 MYO6 LCOR ARHGAP44 SFRP1 MTFR1 TOMM40 MYO5A UBA52 FBXO11 CHORDC1 NPAP1 GHITM ZSWIM6 PLAC8 TOR1AIP2 CCNJ RAB6A SEMA4D CLCN7 WDR33 ATP6V1C1 SLC39A6 CCDC12 IKZF5 SRPK1 KCNS3 ARID5B NEK3 CEP20 ALDH3B2 UGCG ZDHHC18 OAZ3 FAM222B SLC26A6 RCC1 MBP MED8 MTF1 PIAS4 GDF11 DDI2 ANAPC16 CD38 DNAJB12 GRIP2 SOX15 RHOU IMP3 IRAK1BP1 TMEM209 CARD11 QSOX2 CRCP NAT1 UNG FUT4 PITPNC1
Column: MOL2-19-1203-s006.xlsx-Annotation-MyList

Genes (831): PPM1H IFRD1 HKDC1 MAGOHB PSEN2 PDGFB POLR2J CPAP INTS2 M6PR VPS13A EIF3H TMEM209 ACTL6A HPS6 FEM1A DMRTA1 BARD1 CAPNS1 SOAT2 HMGB3 CCP110 GABRA5 SUV39H1 FGD5 CYP51A1 TMEM185A SNX24 IER3IP1 RAP1B TRAPPC6B RCE1 NGRN CBFB MYCBP ATP11C ARFGEF2 XRCC3 FCHO2 CTDSP2 VPS4B IMPDH1 MGAT4A MGAT1 SART3 RHOU ATP5MC2 KNL1 TJAP1 MIS12 KCNS3 SLX9 MCUR1 TMEM267 GOLGA6L6 CRPPA PTBP3 CEP85 RPS6KA1 RASSF1 STX3 SLC39A1 PRDM1 NAV1 ARHGEF4 EAF1 TSPYL6 CPD SFRP1 CMSS1 MAN1B1 SMARCD2 RAB11FIP1 CSRNP1 GPC6 MRRF RBM38 ZNF281 EMC3 SLC45A3 C1GALT1 RAI14 NUDT15 SHCBP1 SNX7 PLPBP CLCN7 ZNF264 BCCIP PODXL GABRB3 ARHGAP44 RRM2B ERBB3 SRPK1 CA8 WDR55 MRS2 CDC40 ELOVL6 DCLK3 ZNF273 P2RX4 SH3BP4 REEP3 KCNE5 VPS25 OSBPL9 RBMS1 ACTR8 MGA CCNJ PDE4A MMACHC ALS2 GGACT NOTCH2 SEMA4D CLN8 TNFSF9 LIN28B RFWD3 ADAM17 TSR1 FBXW2 TGIF2 SLC38A9 THSD8 NLRP7 SLC35E1 IREB2 FBXO45 CDH2 KBTBD8 CIAO2A TENM1 MAGOH KANK4 MTFR1 SPCS3 GEMIN5 NUP210 ZBTB9 SH2D4A RCC1 PSMG3 CLDN12 DCLK1 PDCD2 DUSP3 NFATC2IP C6orf47 TMEM223 MAF1 FAM53C HIP1 LRIG3 PSMD13 HNRNPF ATXN1L PGAM5 AP1B1 UBQLN1 ZNF667 LMNB1 DOCK9 LEPROT INPPL1 SPRYD3 PEX10 CACNB2 ARL2BP NCAN CSRP1 RBPMS2 ARSD PSMD8 C2CD2 ZSWIM6 CENPT NECAB1 NEK3 MYDGF ARL6IP4 GCLM TTC1 ACKR3 CALM2 UBE2H MRPL34 HNRNPU MKNK1 HAPLN1 MAP7 MICB TDG UNG PLAAT3 IGFALS CERT1 MYADM MAP3K11 GGA2 PIK3IP1 HARS2 RPP25 YRDC E2F7 LIPA ADAM9 OAZ3 CFTR FGFR3 MRPS10 WDR12 EFR3A ARID5B PIMREG FBXW11 TRAM2 LTBP2 MECOM GLE1 PDE7A SUMO3 PCDHB9 CCND1 PTCD1 DDX49 ZWINT SMARCA5 SNX11 ARID1B GMPS TIMM21 LEP ZCCHC8 SYNCRIP SGO1 PALS1 PIAS4 TCERG1L ZNF75A IL4R ALKBH1 ANO6 ASCC3 PAFAH2 GOLGA6L22 GYG2 RPS27L CCDC144A IGF2BP2 CAAP1 ALDH1B1 CDC25A SERP1 ZNF451 ZNF786 MIF4GD MPP1 SMIM12 UCHL5 PRODH NETO2 HAS3 SLC7A4 MRM2 HAUS2 CIB1 POLR3G JADE1 GORASP1 IL17RD ESCO1 DRAM2 ATPAF1 CNOT8 POC1A PDHA1 GAN CXADR NEU1 EVI5 SUMF2 BRCA1 GALE AKIRIN1 ZNF197 STK4 PNPT1 COBL IGF1R TRIB1 CHST2 SNAPC3 CCM2 GABARAPL1 BATF3 CAPN13 RAB11A EARS2 CNOT6L QSOX2 RYBP NT5DC1 CCDC117 MYO6 PLEKHB2 MOB3B GDE1 S100A13 PIGV ATXN1 RAB28 LUC7L3 ZDHHC18 FMC1-LUC7L2 EXD2 CDAN1 TOMM40 CCDC126 STK24 TSLIG2 PIK3CB TUBB6 DDI2 SPATS2L GAS7 CEP20 MTFP1 IGFBP3 PTPA MMP25 CCDC125 MINPP1 SLC30A2 CABLES1 OXTR ACP6 RAB13 PRRG1 MAP3K8 EDEM1 IGF2R TMX1 PRPS1 EI24 MGLL CARD14 ATP5IF1 ATAD2 ZNF652 RBM47 PLA2G2D TXLNA TMEM203 LGI2 DOCK11 RMP64 LSM4 ECI1 POFUT1 EPRS1 LILRB1 ATP5F1A EIF2AK4 CHD1 ZDHHC9 DNASE1L1 PPT2 SKP2 P2RX1 ZNF486 EIF4EBP2 HMGB1 API5 FKBP1A DNAJB5 SPSB1 BMI1 ZNF670 MBNL3 HADHB ATG4D TMEM126B MKNK2 AUNIP SNRK ZNF682 ZNRF3 NANS TPRG1L ANAPC16 GSKIP DCAF11 UBTD1 KLF4 AK2 ALDH1A3 BEND3 NDUFB5 MARCHF2 HCCS PTTG1IP SNAPC1 CALM1 LCOR TMEM115 UGCG GEMIN2 FAM124B ST8SIA6 ZNF783 NCAPD3 EZR RBBP5 GUCD1 NOL9 LRRN1 RIPK2 UQCR10 MRPL22 OCEL1 OXNAD1 BAK1 AIFM1 ZPR1 TMEM64 MED14 GLTP ACO1 RSPH10B2 MED8 STOML2 PHLDA1 BCL2L12 GADD45GIP1 PPHLN1 DMC1 CREB1 SRGAP2 MYBL2 RRN3 GDF11 PRMT5 PIGS DNASE1 SOCS6 MRPL57 GOLGA4 TRAPPC6A NMT1 MRPS7 TFCP2L1 HYCC2 TDRP TMC7 IMP3 CNOT2 ADAMTS1 OSGIN2 LILRA6 CRB3 CD28 HNRNPK ARL5A CORO1C DCPH1 UBE2J2 MOB1A CGNL1 YES1 MPHOSPH9 HIBADH ALDH3B2 IL25 FCAR CDC50A ANKRD40 UBA52 NDC1 ABRACL AP3M2 NLRP2 ZHX2 RAB23 ERMP1 PRELID3B LHFPL2 SHISA5 ALDH2 WASL ABCC5 ROCK1 SMARCA4 DFFA LMOD3 POU5F1B KBTBD2 UBE2K POPDC1 TSLIG1 WBP4 TMBIM1 CDX1 HENMT1 NDUFA13 C22orf39 DGCR2 VCPIP1 RMDN1 NUDT16L1 OSBPL8 SMC2 ABHD17B ASF1B MANBA ZNF277 SLC25A38 RFC5 IGDCC3 NR2C1 CTDSPL CHAMP1 PIP4P2 ZNF480 TRAK2 DRAM1 SLC26A6 CEP192 SRSF10 PDE6A GPR180 MYO9A NSUN7 LYN BCAP29 ALG1 CCNT2 XRCC2 ATP6AP1 DDIT4L ALG13 VAMP8 ZNF320 IST1 PANK3 PICALM SLC39A14 OSBPL3 DYRK1A HNRNPA2B1 DSG2 IRAK1BP1 CPT2 RBM14 CENPO MAN1C1 UBE2G1 FAM222B BLTP3A HPGD NDUFAF5 ATF5 TNFSF14 FBXO10 RAD9A CCZ1B PHKA1 TSEN34 MCM10 NUFIP2 TRPC6 DBT OTULIN MYO5A RAB6A DESI2 FTSJ1 SNAPC5 ADAM19 BCL2L13 ZNF93 CILK1 ETV5 LAPTM4B ARRB1 SET PITPNC1 MBD2 MRPL20 PAPOLA NDUFA6 WARS1 LETM1 LIN28A MT1G USP9X CBLB RAPH1 IDE CCDC12 DNAJC30 ASXL2 NFKBIE DPH2 APTX SYTL2 EZH1 PLXND1 ATXN3 NBPF20 OGFRL1 FBXO11 TENT5B IER5 COMMD8 HDX FGF13 DAZAP2 NOLC1 ZC3HAV1 ZNF664 TAF4B MTF1 UST NEMP1 HNRNPUL2 CEP55 NIP7 MMP15 NPL TRIML2 METTL15 ATP6V0B NHLRC2 TMEM135 LFNG MRPL2 PSMC3IP CASP7 SMAGP GLRX3 SSTR2 H4C11 APOBEC3D HLA-DRB3 F3 GRHL1 PLAC8 RNF41 MPHOSPH6 RRP1 GOLGA7 NUAK2 RAB15 ASAH2B CCDC22 CD38 GHITM PKN2 DDIAS POLE3 VTCN1 PANK2 TENT5A PPM1F UBE2Q1 INPP5A SNRPB KAZN USP37 CDCA8 SLC39A8 NACC1 SLC68A1 PPP1R12B AGL TMEM154 COQ2 B3GALNT2 SNX8 IGF2BP3 POLR2C SAPCD2 BMS1 IL6ST CA13 TMEM156 SP8 INPP5D SLMAP ARFGAP2 POTEE CRCP WDR33 CDC23 ACOT13 C18orf54 SLC2A14 FAHD1 RHEBL1 EML2 CLIC4 FUT4 ATP6V1C1 CLN3 RBM22 TMUB2 IKZF5 SLC4A5 HAGH RSPH3 TAX1BP1 ZNF430 NAT1 SLC39A6 CYP2S1 GTF2H4 SELENOI SDC2 FRMD8 GOLGA5 SDC4 SGPL1 MAST2 SPN ZNF585A VENTX DTWD2 HSPH1 ALDH6A1 NACC2 TPD52L2 SLC16A10 CYFIP2 SKA1 CCBE1 RAPGEF5 GPBP1L1 E2F3 SERPINB1 STOM DMAC2 MRM3 LRRC8B TAF1B GLS2 NSUN4 CARD11 ZNF845 UBIAD1 ETS1 THOC5 ZBTB44 NUP62CL FIGNL2 XPOT SLC2A12 DHCR24 SLC44A1 DNAJB12 TRIM71 HNRNPC TPMT MT1E GRIP2 ABCC2 ANGPTL4 CCZ1 USP18 CDC42SE1 RBM7 HEATR3 CHORDC1 TOR1AIP2 ABCF2 SLC40A1 ELOVL4 NPAP1 PTAR1 IQSEC2 SUFU HLA-E TXNDC17 SDHC SLC37A1 FAR2 CASP6 ANKRD26 BMPR2 CEP128 BIRC3 RMI1 ENPP1 MTMR3 CRLF3 RAX2 NSMCE3 CAND2 ETV3 CTSO DR1 LBH AP4E1 A4GALT HRAS PKIG CHST12 PRDM14 F2RL1 STIL PSMD12 ARID3B TMEM219 ULBP1 GCNT1 RBM3 NOXO1 MXRA8 MBP SOX15 UHMK1 GPR107 GTF3C2 LATS2 TIPE1 PPM1B NGEF ATL3
Column: MOL2-19-1203-s006.xlsx-Annotation-Gene_Symbol

Genes (846): PET100 PARP6 GCNT1 F11R EMC3 GYG2 CCDC88C MRPL23 KIFC2 RBM22 FBXO10 GNAT1 SNAPC5 KCNK6 RTL6 ADAM19 ABTB2 ZNF333 DMBX1 PCDH7 MTMR3 SLCO2A1 MBD2 BRSK1 GTF2H4 ATP6V0A1 UPK3B EARS2 CDV3 MAPK10 IER2 CDK5R1 PTGFRN CDC20B RIPK1 ACLY LSG1 TXLNA NRM CLDN6 KMT2A TTC23 PCSK7 DZIP1L DCLK3 L3MBTL2 ELP6 TBX21 JPT2 HK2 MSN RABGAP1 TGOLN2 TLN2 EXTL2 PRKX M6PR GTF3C2 C1orf216 IGF2BP2 KLHDC4 CDC25B GRB7 KCNK12 VAV2 MOB1A SORT1 ACOT9 ANKFY1 CPEB2 SLC39A6 EPHA2 GNAZ IPCEF1 SPRYD3 SMARCC1 PTPA ABCA1 PSMC3IP TNRC6B PCGF2 CCL3L3 ARHGAP1 ATPAF1 RBM38 ANKS3 SHF KIF13B UBTD1 PHLDA1 IL18BP SMCO1 NAPEPLD TEF KDF1 SPATA2 FOXM1 NUP188 ZHX2 DNAJB12 DDI2 SERINC1 MOB1B COQ8B TNFAIP3 RNF168 CASP7 ATP6V1C1 CCR1 NDUFA3 SDHA PDHA1 MN1 GGA1 ESRP1 ST6GAL1 SLC35G1 CPEB1 CXXC4 SDC4 SLC22A7 LRP10 EIF3H PPM1B NPC1L1 DCP1B GNS USP7 C1orf198 KLF13 TRAFD1 SLITRK1 IGSF9 TSLIG1 VIPR2 XKR8 ALS2 DPH2 DSTN TTC38 SV2B MXD4 RASGRP3 HAS2 VASN SLIT3 SYS1 DVL3 ZFTA MDH2 JADE1 ACER3 TAL2 ZNF544 ILRUN UFM1 COX10 PAPOLA FAM124A SH3BP4 MEF2D ARMC9 SCAP CCDC86 CPM PREX1 ELAPOR2 DDX28 ZDHHC18 STK25 ATAD3A VLDLR SON SACK1F GRN MKKS SF3A1 P3H1 IKZF5 GPR35 TNS3 BCAP29 ZFAND3 NDUFB7 DCUN1D3 PHF19 TNFAIP1 SNX11 GPR180 PRPS1 SCN3A SLAMF7 TRMT10B CRB3 ZNF219 ISG20L2 DRAM2 ZNF337 FOXJ1 RFX5 ARMH3 SMAGP AP2B1 ASAH2B GPC4 RNMT MOGS B4GALT3 PKM PPP3CA RCC1 SLC44A1 TRIM26 HSBP1 UNC93A SLC38A12 KLHL32 FBXW11 LPCAT4 SLC66A2 INO80 CLDN18 SLC35A2 EIF4EBP2 ADCY6 ITPK1 CMTR1 STK4 SLC52A2 BLTP2 RAP1B PSMA5 PLAGL2 EFTUD2 HNRNPC MOSMO IMPDH1 TAPBP CEP85 VIPR1 SPECC1L ANKS1A PSMD12 FBXO11 PLD1 CAPNS1 LRRC4B RAB1B DIAPH1 PCDHA9 PSME1 COX15 POLR2C SGCB RBM14 CDK5RAP2 BICRA TNFAIP8 POLD1 PARVB CLIC1 INPPL1 AP3M2 SDHC CEBPG ZNF526 KCTD20 NPIPB13 CRYBG2 PMPCA ARL2BP CREB3L2 TMEM219 GOLGA7 BBS4 PLEKHH2 FZD4 NBL1 C2orf69 CEP70 UQCRB OCEL1 NCAPD3 ESPL1 SRGAP2 DTNB C1QL4 SIPA1 ZSWIM4 LAYN LGI2 KCNN2 FGFRL1 LZTS3 BTG2 SNX8 NPLOC4 SLC35A4 HNRNPUL2 DGCR6L AKAP1 DIDO1 UBAP2 SSNA1 DAP NT5DC1 PELP1 ZNF202 DYNC1H1 FGF1 MAFF PROX2 FBXO38 ALDH18A1 OAS1 DGCR2 KYAT1 TNFSF4 LAMA3 JADE2 RNF24 TRAPPC1 LEPROT HMGB3 MAT2A IGF2BP3 INO80D NODAL PIGA PPP2R1A ARF3 MTMR14 PKP4 RBM10 RETREG2 ADPRH PRDM11 NPL ST14 AVPI1 ZNF792 MIDEAS CYP51A1 RER1 TP53INP2 LETM1 PFKFB3 ZBTB9 RASL12 EOMES IP6K1 MRPL2 DNAAF9 KIAA0319L C18orf54 GABARAPL1 SLC45A3 USP37 NFATC2IP FBN2 GORASP1 MCCC1 ZBTB39 DDX49 GREB1 SURF4 BRI3BP MKNK2 IKBKG SLC35H1 BCKDHA SLC26A6 FMC1-LUC7L2 ZNF304 BAZ1A ATG4D FOXA2 SEC16A WARS1 ZNF845 RIMKLA AP1S1 SLC22A17 CHST3 NDRG4 AK2 ATP6V0B MRPL12 FZD5 IER3IP1 TMEM177 NADK CDC42BPB SLC35C1 RAB11A FUT4 TSSC4 HIF1AN POLDIP3 PANK2 MTF1 PGP RBM20 TSKU SLC46A3 CERS6 QSOX1 SUSD6 WDR6 SSBP2 ZZEF1 NHSL3 ACSL5 AGMAT MAP3K3 EP400 WDCP ENTPD5 AIFM1 HEXIM2 CEP68 PRICKLE1 NDUFB6 FLVCR2 BCL2L13 SYNM SPOP NUMA1 PDPR UPF2 GFPT2 CPT2 RNF19B CBLB CYTH1 IFI27L1 GATD1 PDCD2 TRAK2 CASP2 ABHD12 AKAP13 STK36 PIANP ATAD5 SLC29A2 MYCBP GPS1 SLC7A1 NBPF11 CCNF CALML4 CDC50A NDRG3 ZNF764 PLCL1 SOS1 TNC ABHD15 PSMG3 LDAF1 SLC2A8 ERCC3 TMEM101 ATXN1L CYB561 MAP3K11 HIP1 CTDSPL MRRF TRAPPC6A NMT1 TMTC1 PRRT1 DEF8 INPP4A GOLGA2 EXOC7 TRAK1 UBQLN4 ARHGEF39 POLR3G JUP TFDP2 FGFR3 RHBDL3 KIF7 ADCK2 LINGO1 FOXP1 RREB1 EYA1 NCDN CLSTN1 JMJD6 RITA1 PRDM7 XRCC3 PPIL2 KBTBD2 OLFML2A ARID3B TRIM25 AKR7A3 UBE2Q1 SMAP2 GUSB CNNM2 NDUFA13 POLG TMEM267 ERN1 MPV17L2 AGBL5 UQCR10 SPTBN4 ASXL2 SNRPB ATP6V0E2 SPEG RPAP1 TRIM39 TMEM125 ABRACL SPRED2 NGFR ACSL1 PLEKHB2 GGA2 TENT5A NUP210 NUAK2 CENPM AP4E1 HAVCR2 GPR83 THOC5 ACVR2B IRF1 NEO1 PTPN9 RHEBL1 RAPGEF1 BET1 KMT5B KIF4A ZDHHC24 PDE4DIP CRTC3 SPOCK1 RNF32 PLAU LATS2 MGAT1 NR2F6 BSDC1 STK40 PYCR1 CDC42SE1 PTP4A3 ACTR1A ZDHHC16 FAM234A CEACAM6 P2RY1 STC1 URGCP ARHGAP44 FHIP1B UHRF1 SPDEF TMEM164 LRIG3 GUCA2B EPHA10 VPS25 ARL6IP4 OXSR1 TAF5L ILF3 SCAMP5 CLDN14 AHCYL2 YIPF5 ACO1 SNX33 RNF217 CLCC1 PRKAA1 HMGXB3 QTRT2 EPDR1 STK38L UBN1 HECTD3 NCOA1 PLEKHG2 CALM1 FSD2 MMP15 PLEKHG3 GUCD1 MMS19 SAMD12 LRRC56 TMUB2 CTDP1 ARFGAP2 PVR E2F7 HLA-E FOXO3 SOD2 SIX5 RNF26 SELENOK BMS1 PAQR9 PLAGL1 SLC39A1 DUSP3 DHCR7 MCC ARHGEF7 CDC14B BCL2L12 FAM53C NEU1 PPT2 NBPF3 UBE2O DSTYK TPD52L2 GALE TRIB1 RBM47 ADAMTSL3 METTL17 TRAPPC2B WDR26 IGFBP4 DCTPP1 ANAPC11 ONECUT2 GSC NCR3LG1 ARFGAP1 SIK3 SIDT2 SLC16A10 BAG6 COBL SUV39H1 CCDC97 FAM89B TARS2 NEMP1 PPM1H DHCR24 RANBP10 ATP6AP1 SELENOM HIF3A ARMC6 LIX1L PEDS1 CBARP PSMD8 SEMA4D TNFRSF9 SGPL1 TOM1 UBTF TRIM9 MED12 INKA2 TPRG1L NUDT16L1 TUBG1 ARHGAP24 PDXDC1 HID1 SLC25A42 SLC25A25 ZNF768 GRB2 ABCC5 KRTAP10-11 SERTAD1 GRINA RETREG3 CRY2 PDIA5 C1QA MKNK1 MYMX LARS2 FBRSL1 CHAMP1 MAN1B1 FKBP5 NR3C1 TFIP11 EHD3 CDIP1 MAST2 RFX1 SLC4A11 PDGFD FADS1 ATXN1 ZKSCAN2 NUMBL PSMB2 ST3GAL2 IGDCC3 SNX32 ARHGEF4 ZSWIM8 CD34 TMX1 CAPN13 DOCK8 TPI1 BEND3 ENO2 SENP2 MED8 LPGAT1 TOP1MT SYTL1 PIGS RCE1 GHDC GLE1 AGRN SYVN1 KANK2 PANX2 LFNG CYTH2 C19orf38 GUCA2A ARL15 APP POM121C DNAJC14 RNF40 ANAPC16 KIF26A PLXNA2 CDCP1 CAD MTFP1 UVRAG VPS37B DCTN1 ST8SIA2 SHANK3 IL24 CDR2L PIP5K1C YRDC KBTBD8 FRAS1 BRPF3 TMEM234 DYNLL2 NECTIN2 S100A13 RPL32 CTSV KIF3B PTK2 KHNYN NR2C2 UBA52 SACK1H SEZ6L2 EFCAB14 MIMS2 AKAP17A ANKRD34C OXER1 CLOCK NDST1 CNOT6 GDE1 UNC13B ALDH3A2 TNPO2 SLC7A8 RPS6KA1 TRIM71 IGF2R NT5DC3 IGSF11 SECISBP2 PFAS CFC1B SEMA4B CALCOCO2 ELF4 TNK2 ORMDL3 HERC1 MYO1C NISCH GET3 FAM222B IGF1R ACTL6A NBPF15 SLC25A38 ZNF585A AGPAT4 RET TSEN34 PEX11B DDX42 CAND2 BMF ZSCAN20 GLB1 PRSS36 NASP KLHL8 ZNF672 TXNDC17 VPS4B CHMP3 SLC9A2 GNA15 CPTP BCL2L2 PHLPP2 LIG1 SRC SUMF2 UHMK1 ZNF609 PRMT2IP DDR1 ASPHD1 DCC TMPPE
Column: MOL2-19-1203-s001.xlsx-Annotation-MyList; MOL2-19-1203-s001.xlsx-Annotation-Gene_Symbol

Genes (797): SLC35A4 EPHB4 DDX19B GRB10 PRXL2C MRPS34 SLITRK4 UBXN2A FAR2 RBMS1 PEMT GLS PITPNB DOLPP1 NPRL3 KCNK12 NUP210 ANO2 HINT3 HMGB3 PSMD12 SS18 TNRC6B ST3GAL4 UBTD1 PLPP2 FURIN STIL LIN28A RAB31 LAMA4 SLC39A14 ARHGAP28 ARID5B PDCL TAF4B APH1B ENTPD6 ACO1 CDC42SE2 COPS7A NEMP1 LMNB1 MAGOH FA2H TCL1A LCP1 SLC16A10 GYG2 NAV2 GFRA1 CDC25B MTFR1 MAPK3 DDIAS SUV39H1 CERS6 MARK2 CENPT MRM2 PEX5 ENHO TSPAN9 TEAD2 DMAC2 RIMKLB STK39 GHITM VAV2 GTF2A1L IL6R NPLOC4 BRI3BP JPH1 MRPL34 SYNE2 MGAT1 UBQLN4 SYTL2 SMAGP PDE4A PTK2 AGL TRAM2 MAPK13 LFNG CDH2 CYB5R3 SCD FGF13 BMPR1A POU5F1B PCSK7 FANCD2 PTCD1 RCE1 CPD ATP10A SNRNP25 TMEM63B ALDH2 RSPH10B2 CYTH1 POLR3G SKA1 ANKRD35 IER2 ADM GAN PSEN2 ABCC2 PHC1 TMEM64 SNX24 CDC14B KIF1B HEG1 SNAPC1 JUP ZMIZ1 MYADM BARD1 TPM3 LRP2 TRPC6 TGOLN2 GDPD5 LBH EZR SORT1 SLX9 DVL1 POPDC1 METTL16 FAM20A ADAM19 ZMYND8 INF2 DECR1 JADE2 CBL ANAPC11 DNAJA2 PODXL SLCO4C1 OSMR HNRNPUL2 NAV1 GCOM1 ALDH1A3 TNFRSF8 AIF1L VPS37C CLEC2D RBM14 HAPLN1 FCF1 ARL2BP EIF4E MOB1B MRS2 A4GALT SRSF10 MAOA TRAPPC6B ELOVL4 RASSF2 SLC29A2 CHORDC1 FZD3 MED8 VAX2 MMP25 LCLAT1 COQ2 TOR1AIP1 PLAAT3 KIAA0513 GRB2 CELF1 SPECC1L NMNAT2 AMMECR1 ST14 NLRP2 RAB15 GMPS HACD2 MIDN XTBD1 H4C11 ACOT13 APP NPFFR2 PGAM5 MICB MAP4K4 HSD3B1 ST6GAL1 SHPK ZNF76 IL15 PRODH SULF1 NIPA2 BDNF DHCR24 HCCS LSM3 IDE ACTR1A NOTCH2 TPI1 HCAR1 PIAS3 BFAR FZD5 PDXDC1 BCL2L2 NR2F6 RAB6B C1orf115 IRF8 PSMD8 ATP5F1A CAPN14 SET THOC5 PALS1 BCCIP PIGS PLOD3 ADD2 ZDHHC9 SLC39A1 HLA-DRB3 SNW1 CLIC4 PRELID3B PDCD2 GARRE1 MTFP1 SMIM32 MFSD6 EIF2AK2 ST6GALNAC3 GSE1 EIF6 ABCC4 EXOC6 PSRC1 DPH2 FMC1 DGKD MFSD12 DAG1 MGLL GMEB2 KLF4 SRD5A2 KLHL18 CEP20 RCC1 CD38 NETO2 POM121 SCNN1A CCNF ITPRIP CAPNS1 TRPS1 NEK3 EIF4EBP2 SLC6A6 JADE1 OAZ3 EIF4E3 OGFRL1 HTR7 CDKN2D AP2A1 CRPPA MCL1 NDUFB6 PHKA1 NLRP7 MPP1 KBTBD8 GDE1 CYB5B TIMM17B PLXND1 ALDH3B2 MVK NDRG1 HYCC2 TMEM127 SP8 SLCO2A1 TMBIM6 ICA1L ALDH4A1 ASIC2 ARFGAP2 WTIP AKIRIN1 BLCAP DDIT4L TRNP1 MAN1C1 BATF3 ZNF585A ZMAT5 OSGIN2 FUT4 POU2F1 KIT POLD1 SVEP1 FBXO10 LNX1 ETV3 CHAMP1 SERP1 STOM PTP4A1 F2RL1 TRAK2 UBIAD1 PACSIN2 DRAM2 SDHC RAB3B UST CAMK2D FAM124B RSU1 ZFPM1 DIAPH1 KIF13B IFFO1 CORO1C NACC2 SYNCRIP ALDH16A1 PTPA SPCS3 ST7 LIN28B RASGEF1A ANAPC15 SMARCD2 GJA5 MUC6 CYP2S1 TBC1D14 APTX FMC1-LUC7L2 CDCA5 RBM47 LETM1 CERT1 RAB11FIP1 TRIML2 CHST2 IRAK1BP1 RIPK2 SMARCA5 ZNF544 LTBP2 COCH PLEKHF1 RCC1L PPTC7 VWA5A KCNK13 PPP1R12B SNAPC3 TENT5C SAMD11 HNRNPK GFPT1 BPNT2 CALM2 IRAG1 NUDT16L1 SLC37A1 TMEM41B WNT2 LIPA SLC45A3 RBPMS2 BMF GABRB3 SERPINB1 RNF168 PSD FIGNL2 PRPS1 ZNF106 ZSWIM4 TSLIG1 TRIL CENPO HPS6 MUTYH FAM234A FRAT2 NDUFA3 SDC2 DMRTA1 MME LPGAT1 DOCK9 ENPP1 LY6E KLC2 STX2 SOX15 PSMC3IP SGCB HNRNPA2B1 CDC25A PDE2A TENT4B SRGAP1 NACC1 DCPH1 PGBD2 SLC28A3 PLEKHA6 MKNK1 HMGB1 HKDC1 ARRB1 GTF3C2 ASF1B ANKRD40 PPP1R18 MPRIP HEATR3 DLG3 TMEM219 ZWINT ASCC3 MAP3K3 PHF19 KLRG2 BPNT1 VAMP8 GCNT1 WDR1 EIF5 DPH3 MGAT4A ARHGAP44 LRRN1 ATF5 CTSV HMGA1 YRDC SP9 PSD3 DESI2 VWA1 HEPH HECTD4 SLC31A1 TAF5L MBD2 SEMA6A BCL2L12 CAMKV TMEM132D CAPN5 PIK3CB RBPJ SCN8A INPPL1 PSMB2 GPR180 TSPO LYN MBNL3 FAM222B RAPGEF1 TOMM40 CXADR DPYSL2 ETV5 PARD6G HMOX2 RAB6A SBNO2 TNFAIP8 ACVR1 ETS1 TSPAN18 DOCK7 LGI2 TUBGCP2 ZNF281 SMC2 DNASE1 DCTN1 SLC26A6 UBR3 IRX6 PRDM14 PROM1 VSTM2L CSRP1 IL6ST EXD2 VENTX TMEM135 NGEF GUSB SLC44A1 UBL4A TUBB KCNIP4 ADAMTSL4 INO80D ACTL6A GPX3 CACFD1 MED22 RPRD1A AP1B1 ZBTB2 GPD2 MGAT3 CARD11 NMT1 PRPF40A IGF1 PSME3 CDCA4 CEBPB EPB41L5 KAZN ERI1 B4GALT4 PRXL2A CDX1 EPB41L2 CYFIP2 MMP15 MT1E RBM3 CMSS1 USP22 CD200 YTHDF1 GAS7 ELOC AHCYL2 TRAF7 ADM2 SLC7A4 GCNT2 FGFR3 TNFSF9 PVR DEF8 PSAP TXNDC12 PPM1B TRIM58 UBAP2 EFR3A SLC39A8 PPM1H GALT CALM1 SYNPO ZHX2 NAT1 LCMT2 NECTIN2 GATAD2A DGCR2 SNX8 IFFO2 ANO6 CHST12 DHCR7 AK4 SSNA1 CCDC126 MYBL2 ELOVL6 GNB4 SYVN1 TP53INP2 AXIN2 FNDC5 LACTB SGO1 MMD CILK1 REDIC1 TMEM154 WARS1 CALU NFKBIB GRWD1 SDCBP2 FOXA2 KIF5B ARFGEF2 ZIK1 UBE2G1 CNTLN DAP RTN3 TMTC1 GM2A FKBP1A CEBPG NECAB1 CGNL1 SLC2A1 TOMM40L WDR55 BICD1 IQSEC2 TMEM51 BCL11B KIF4A TBL3 ITGA9 TRIM71 ENO1 SYT7 STRA6 CTDSPL CUL1 SH3KBP1 PFAS PTAR1 CXorf38 MPV17L TENT5B LRRC8B MCUR1 THSD8 CEP85 CAPN13 MYO9A HAGH RFWD3 AFF3 ARHGDIG MYADML2 ANGPTL4 PRDM1 CDK5RAP2 PSMG3 PRKAB2 SOX4 PPFIBP2 DOHH IER3IP1 FOXM1 SENP2 TENM4 S100A13 EBF2 CCNB2 CYTH2 SLC2A8 SNRPB CABLES1 UQCC5 REEP3 GOLPH3L SNRK STEEP1 RGS16 IKBKG SYT17 ARHGAP1 TUBG1 SH3GL2 ARID3B MED27 ARPP19 ACLY COPS7B BRPF3 CAB39L KIAA1191 ZNF451 NAPB RPS27L AP1S1 ABHD12 RHOU PLEKHB2 BEND3 SLC25A29 SYT9 IL4R NAXD TMEM174 DOCK11 CACNB2 CCZ1B PAFAH2 FUOM NEU1 PDSS2 PTBP1 SOCS4 CA8 ECI1 ITGA6 RAB11A CA13 E2F3 ATAD2 SLC39A10 RBM38 KTI12 PCGF2 SLC7A2 YWHAZ ANOS1 AKAP7 CHD7 SHANK2 CDCA8 CD28 SLC30A2 LARP6 SLC35F6 KCNS3 NUDT15 SLC45A4 KCNQ3 RNASEL EDEM1 ENO2 SLC4A8 CLDN23 HSBP1 ALDH1A2 SNTB2 KDM3B H2AJ NFIB LARP1 ATP6AP1 VASH1 WDR5 SLX4 ZC3HAV1 PRLR PIAS4 VTCN1 LUC7L3 FKBP9 IREB2 TFCP2L1 RAPH1 ZNF197 FER HPGD MARCHF2 ADAMTS1 CBFA2T2 VPS25 CHEK1 PMAIP1 HUWE1 ITPRIPL2 PLAAT5 ITPKB TCERG1L CFTR FOXO4 FOXN3 OSBPL3 BCL7B WASL PTTG1IP NDUFA13 TMEM33 SELENOK FBXO45 ATL3 PRIMA1 RAB1B GCH1 FGD5
Column: MOL2-19-1203-s002.xlsx-Annotation-MyList; MOL2-19-1203-s002.xlsx-Annotation-Gene_Symbol

Genes (827): DNAJB6 COQ2 CROCC TSEN15 ZNF518B INO80D NBPF9 OXSR1 REL SUGP2 PLXNA2 MARCHF4 DGUOK PCDH9 PTK7 RFX5 SLC35B4 PCDH7 RAD1 FCHO2 SH2D3A CCR9 RCE1 HAVCR2 EIF3F MMP15 SNX11 KANSL3 TJAP1 ZRANB1 GFPT2 FOXJ1 CHAF1B DTL YWHAG SCN5A MT1X CTDSP2 ZCCHC3 AIF1L PIGA GSE1 PCLAF TRAK2 RAB22A AMN1 ZNF629 TSPAN12 POLE3 G3BP1 SREK1 SLC39A8 PARP14 PAQR4 GTF2H4 CTXN1 KIAA1671 GMFB SYNCRIP ODAD3 MRFAP1L1 MED22 NUDT21 HTR3A SAMD11 HOXD3 ESPNL UBAP2 LIN28A CORO7 CALCR PTGES PERP SGTB GPBP1L1 ATXN10 KIAA1143 NDRG4 CSRNP1 MYRF MAFG AJAP1 EPO MXD4 HNRNPC SEPTIN2 ARID3B PPHLN1 NQO1 MTHFR BRCC3 SUGT1 ZNF766 RPRD1A WNT2B TXNL1 NASP ARHGAP39 FIGNL2 ZNHIT3 PDZD8 SUMO2 MALL H4C11 IER5 MTMR12 TAF5L ADGRG2 DICER1 MEF2D ABCC5 BOK SLC25A33 LANCL2 GID8 CHURC1 SLC25A15 CDC40 ATP6V1G1 C4orf33 CAPN2 CUL1 PSMB2 CBL AP1G1 FANCE KIF7 MAP2K2 SERINC3 MOBP POLR1G MRPL30 SLC7A14 BMI1 DIP2B C1QTNF1 NUAK2 PEX13 CDC14B BICD2 KTI12 ACTA1 ZNF263 MAPK8 APPL1 SLC66A2 BCL7B HSPA5 HNRNPH2 E2F2 AKAP1 TOMM70 DRC11 MSX2 HENMT1 VIPR2 RADIL MIF4GD FGF13 ZDHHC9 CLEC16A TRIB2 NUFIP2 HRH1 SLC35A4 TSR2 SINHCAF ZNF845 ARMH4 LIN7C TSLIG1 TNFSF4 ZMYND8 SNRPD1 PGGT1B NIP7 WNT3 KIF3B SCAMP5 SLC26A6 MRM3 IGSF11 SLC45A3 CPEB2 VMO1 CYP27B1 CHCHD7 CDK5RAP2 MPDU1 ARHGEF4 MAF1 DDI2 AK4 HECTD3 ARHGAP42 AGO1 GON4L HIP1 PFKM RASL10B METTL17 MYORG ST3GAL3 DUT SLC25A29 VPS4B VPS36 RAP1B CYTH1 FOXQ1 RRP36 PLCG1 CDCA4 PSMD5 VLDLR TRAPPC6B ZBTB40 RPS27L JADE1 PRR35 SIK3 BRPF3 SOCS6 PSMB6 TENT5C HCFC1 RAB14 BICRAL CRLF3 HCCS MAP2K7 CFAP68 MRPL50 C18orf32 MIER2 GRB10 PLAUR GLE1 FZD5 CCM2L ATP2B4 SF3A3 MTFP1 UBE3A DDX11 PIK3R2 CLIP2 SMYD4 TMEM177 DHFR2 ELAVL1 MRPL35 OSBPL3 AIFM1 C4orf46 STRBP SART3 MED27 FGFR3 RRM2B F11R GLB1L PFAS MCM10 SPAG6 TUBB PPM1F ALDH16A1 RASL12 H1-0 PAN2 PALD1 GAD1 ACSL1 MYMX RABEPK DUSP6 NDRG3 TKFC SRSF6 UBE4A PHLDB1 NMRK1 SMG7 DPH2 SFXN5 PREX1 NUDT15 NSMF ING5 HDAC4 ZNF512B TMTC1 FOSB RARA KMT5C WWC3 BRINP1 SPRYD3 IER2 MMS19 CCZ1 TUBGCP2 RNF41 MTMR3 IRF1 PAIP2B KDM3B ZSWIM1 COX10 GEN1 SERPINA1 PEX16 INPPL1 CNOT6 RRN3 FAM13B OSBPL8 RBM22 STX5 PRMT5 NT5DC1 CD14 FOXA2 EFR3B CD84 KCNK12 UBTF HTR7 KLF9 TGS1 CARD10 SLC25A17 BYSL SRC SNX7 AUNIP IFIT2 ANKRD52 FLVCR2 TENM4 MRPL4 GAS1 ZSCAN16 CDC50A NAP1L1 PDS5A MYO1D QSOX1 ACTL6A KLF13 MCM6 FXN OGFR SH3BP4 LZTFL1 MRRF STC1 NOP2 KLF6 IST1 GCNT1 MED13L AGMAT UBN1 EGR1 FHDC1 BCAP29 MKNK1 HERPUD2 CRB3 PARP6 PKIG NUP62CL UTP15 DR1 ARHGDIG SFT2D3 ZAP70 RAB11FIP1 RPS23 TIAL1 TP53I11 IFFO1 PHC2 ZNF543 ZNF695 PIK3CB SOCS3 EOGT MED14 ZWILCH NCDN ACTR5 NEK8 WBP11 RANBP10 CASP7 BRSK2 ZBTB2 PCED1A SP6 SNRPD3 HPS6 B3GLCT H3-3B MLLT10 HEATR6 BCL2L12 CDC42SE1 RNF44 ZNF383 RPP25L PARVB GRN ATPAF1 XPO4 VPS35L TNRC6B SRPK1 ZNF689 EIF1AX S100A13 GGA2 EPHB4 FUT2 WDR1 ZNF217 PPIE SMIM12 ODF2 ST6GAL1 HOMEZ ZBTB44 WDR6 CARS1 ACTR1B INSM1 NRBF2 KIFC2 IP6K1 AKAP8 NR1D2 MLH3 FAM162A DYNAP TENT5B ECI1 ELK1 THBS1 ZNF544 ATG5 PPP1CB OCEL1 TIPARP VPS54 EIF4EBP2 SSBP4 DGKQ IFI44L SLC46A3 TPK1 UBE2J1 UBE2G1 CCDC3 CEBPA GTF3C2 TBC1D24 DCUN1D3 CLOCK ZFYVE27 ABCC6 STXBP4 ZNF398 PARP10 EOMES FGD5 PGAP1 DZIP1 HIPK2 PDSS2 NUP43 POLR2J OPA1 PRPF38A PNPLA4 TRIM39 NCS1 ANAPC16 MKNK2 DMKN PSME3 FANCA TVP23A B2M USP13 CRYBG2 ANKRD50 ARMC8 NEMP1 RAB6B VAMP2 ZMYM4 UBA52 NR2C1 UNC119B CDCA7L TTC34 ITPRIP IMPDH1 PDPK1 SUV39H1 IMP3 TSN MACROH2A2 APOBEC3F NDUFA3 SNX30 DAZAP2 HEXIM1 RALBP1 CHORDC1 IL33 RASGRP3 SNX24 PPARD CTNNBIP1 INTS2 ARIH2 NHSL3 MAL2 CXXC4 FAF2 HMGB3 PLCXD1 ENO1 BRWD1 HOMER1 AGGF1 ADI1 USP9X E2F1 PLEKHH2 PTPN1 SMAP2 SDHA PRKAA1 CCND2 DNAJC15 PRAMEF8 TSKU CIPC FANCD2 CTPS2 RBM45 KCTD17 NUCKS1 PIGV DBR1 SGCB ATAD2B FAM111A LRRC57 DRAM2 MAVS FNDC5 GOLGA6L22 SON GLS2 PPP1R16A NUFIP1 KDM2B MED9 FAM216B RPIA POLD3 LANCL1 ZNF45 NIBAN2 SPOPL COCH TMX1 LIMA1 LIG1 SLC22A7 GAN EPHA2 HAUS6 GPATCH2 RAB11A PPFIA4 CYB5R3 MIS12 PRDX3 FOXM1 C1QA WARS1 HSBP1 DYRK2 TMEM79 PPP3CA BHLHE40 VOPP1 GOLGA8B CCDC50 FUT4 RYK PTK2 SMOC1 GREB1 EDN1 PTBP3 TPM3 STOML2 ATMIN CDC25A NCBP2 SACK1H ZNF670 CD59 EEPD1 DFFB TRIM36 FAM53B CENPC CPT2 ARF3 MAPK10 PAQR9 PLEKHG3 PLAGL2 SAV1 CCT3 NOB1 IER3IP1 TMEM18 TATDN3 TSPO ZNF558 PANK2 PMAIP1 ACP6 ZNF792 BNIP3L APOM CAAP1 CSNK1E CCDC88C NPLOC4 ZNF608 RMI1 MAGOHB DMBX1 HAS2 C17orf107 ZNF510 RABGAP1 KIT MRPL57 CEP70 PTPA COX6B1 RAD23B NANP HNRNPA1L2 ZNF76 TUFT1 OAZ3 ARHGAP44 MN1 PLEKHA6 HNRNPU MCL1 CTNNA1 EPB41L4B LCLAT1 ASB6 ARL3 ZNF280D IFRD1 LRIG3 ZNF316 SLC43A2 ZDHHC18 RAP2B DNMT3B PPM1H RGS6 MALT1 SOX10 RAB6A DLG3 DDX42 LARP1B RBBP4 PKP4 SLC20A2 PSMF1 ABHD17B YRDC CDK5R2 ASF1B EFR3A SGSM3 SDHC SMARCA5 TRAPPC2 ARPC4-TTLL3 SDE2 ZNF589 CSNK2A2 PDCD6 BET1 IP6K2 GMEB2 NPEPPS NDST1 ZC3HAV1 PDXDC1 ARHGEF10 CNOT3 HNRNPA2B1 RAE1 ABHD8 WWP2 RFC5 VAV3 EAF1 ADM ZSWIM4 RPS6KA1 ZNF470 CHST10 RABL2B HNRNPDL APAF1 OAS1 PPP6C FAM161A UHRF1 BTG2 ARID1B KBTBD8 ADISSP ROCK1 FAM53C ZSWIM6 CYP1B1 ZBTB46 E2F7 VWA1 IFT38 KBTBD7 TRIM9 GSKIP MRPL22 JOSD1 TMEM70 ACAP2 DDX28 SNW1 VPS26A ZBED4 TNC CYB561 OSBP2 PIP4P2 ARMH3 RGMA ANKRD46 DVL3 ROR1 KIF1C MOAP1 MIDEAS EXOC8 ALDH4A1 PKM NPIPB13 FAM53A CDC25B TMEM120B FBXO11 ZNF701 ZFP37 UBR2 DLK1 ZNF610 CRTAP PITPNC1 POLR2J3 C2CD2 FBXO44 HK2 CNTNAP2 PRXL2C LASP1 SERBP1 DAPK1 TAF1C DMAC2 PSMD12 GPC4 ANO3 FCF1 NANS SYT7 OARD1 ATRN SHROOM3 MYL4 HDGF MGAT1 MICB CACNA1I STX2 SLC39A6 SV2B DCPH1 TAF1D UQCR10 DIPK1B NPL WASHC4 RBM26 CRTC3 GPRIN2
Column: MOL2-19-1203-s005.xlsx-Annotation-MyList; MOL2-19-1203-s005.xlsx-Annotation-Gene_Symbol

Paper: PMC11977657
